Paper: PMC12304480
Gene lists read by software from the paper's tables and supplementary files (Rummagene). Names were converted to human gene symbols, whatever the organism studied; row order is not kept.

Column: 41392_2025_2318_MOESM3_ESM.docx-3-gene
Genes (196): ADAM28, ADGRG1, AFF3, AIF1, APP, AQP9, BANK1, BASP1, BLK, BLNK, C12orf57, CCDC50, CCDC88A, CCL4, CD14, CD19, CD1C, CD1D, CD2, CD22, CD247, CD300E, CD33, CD36, CD3D, CD3E, CD3G, CD40, CD6, CD68, CD7, CD79A, CD79B, CD86, CDA, CFD, CLEC10A, CLEC2D, CLEC4C, CLIC3, CMC1, CMTM2, CPVL, CSF3R, CST3, CST7, CSTA, CTSW, CXCR2, DERL3, DNAJB1, DNASE1L3, DUSP6, EAF2, ETS1, F13A1, FABP5, FCER1A, FCER2, FCGR2A, FCGR2B, FCGR3A, FCGR3B, FCN1, FCRL1, FCRL6, FCRLA, FFAR2, FGFBP2, FLT3LG, FPR1, G0S2, GAS6, GCA, GIMAP7, GNG7, GNLY, GPAT3, GSN, GYPC, GZMA, GZMB, H2AC6, HERC5, HLA-DMA, HLA-DPA1, HLA-DPB1, HLA-DQA1, HLA-DQA2, HLA-DQB1, HLA-DRA, HLA-DRB1, HLA-DRB5, HOPX, HVCN1, IFI30, IFIT1, IFIT2, IFIT3, IFITM3, IL13RA1, IL18, IL2RB, IL32, IL3RA, IL7R, IRF7, IRF8, ISG15, ITM2C, JCHAIN, KLRD1, KLRF1, LAMP5, LAT, LCK, LDHB, LEPROTL1, LGALS2, LGMN, LILRA4, LILRA5, LILRB2, LILRB4, LIME1, LRP1, LRRC26, LTB, LYZ, MAFB, MAP1A, MATK, MBOAT7, MMP25, MNDA, MS4A1, MS4A6A, MS4A7, MXD1, MZB1, NAMPT, NCF2, NCR3, NIBAN1, NIBAN3, NKG7, NOSIP, PEBP1, PID1, PIK3IP1, PLD4, PLPP5, PPP1R14B, PRF1, PRSS23, PTCRA, PTPRS, RALGPS2, RHOH, RSAD2, RTN1, RUBCNL, S100A12, S100A8, S100A9, S1PR5, SCT, SERPINA1, SERPINF1, SH2D1B, SLC11A1, SLC25A37, SLC7A7, SMPD3, SOD2, SPIB, SPOCK2, SPON2, SWAP70, TBX21, TC2N, TCF4, TCF7, TCL1A, TMEM176B, TNFAIP2, TNFRSF10C, TNFRSF21, TPM2, TTC38, TYMP, UGCG, VCAN, VPREB3, ZDHHC18, ZFAT

Column: 41392_2025_2318_MOESM3_ESM.docx-4-gene
Genes (133): ABI3, ACSL1, ADA, ALDH1A1, ALDH2, ANXA1, AP1S2, APEX1, APOBEC3A, ARGLU1, ARHGAP26, ATF5, ATP6V1F, BATF3, CALHM6, CAMK1, CAPG, CD79B, CD99, CDKN1C, CNIH1, CRIP1, CRTAP, CSF1R, CTSC, CTSL, CX3CR1, CYFIP2, CYP1B1, CYP27A1, DYSF, EGR1, EIF2AK2, EIF3E, EIF3L, EMB, EPB41L3, EPSTI1, EVL, F13A1, FAM110A, FCGR3A, FOSB, FUOM, GBP1, GBP4, GRK2, HES4, HINT1, HLA-DMA, HLA-DMB, HLA-DPA1, HLA-DPB1, HLA-DQA1, HLA-DQB1, HLA-DRB1, HLA-DRB5, HMGB2, HMOX1, HSPA8, IFI44, IFI44L, IFI6, IFIT3, IFITM1, INSIG1, ISG15, ITGAM, KLF2, LAP3, LDHB, LGALS2, LIPA, LTB, LY86, MARCKS, MGST1, MS4A4A, MS4A7, MTSS1, MX1, MX2, MYADM, NENF, NEURL1, NFE2, NPM1, NR4A1, NRG1, OAS2, OAS3, OSTC, PADI4, PARP14, PCBP2, PEA15, PELI1, PHTF2, PID1, PLAC8, PLAUR, PLBD1, PLD3, PLD4, PPA1, PSME2, RBP7, RCSD1, RHOC, RNASE6, RNF213, S100A12, SAMD9L, SASH1, SCAND1, SELL, SIGLEC10, SLC2A3, SMCHD1, SPN, STAT1, STAT2, STING1, TAGLN2, TCF25, TCF7L2, TGFBI, TMEM176A, TNFAIP3, TNFSF10, TRIM22, VCAN, XAF1

Column: 41392_2025_2318_MOESM3_ESM.docx-5-gene
Genes (285): ABI3, ABLIM1, ACTN1, ADGRG1, AFF3, AHNAK, AIF1, AKAP13, AMFR, ANXA1, AOAH, APOO, AQP3, ARHGAP15, ARID5B, ASF1B, ASPM, ATP1B3, ATP2B1, AXL, BACH2, BHLHE40, BIRC3, BIRC5, BRD7, C12orf75, C1orf162, C1orf21, CAMK4, CBLB, CCL4, CCL4L2, CCL5, CCR7, CD2, CD247, CD27, CD28, CD300A, CD320, CD38, CD4, CD40LG, CD44, CD55, CD69, CD74, CD82, CD8A, CD8B, CDT1, CENPF, CENPM, CLDN11, CLDND1, CLIC3, CLSPN, CMC1, CORO1B, CORO7, COTL1, CREM, CRIP1, CST7, CTLA4, CTSC, CTSD, CTSW, CX3CR1, CXCR3, CXCR4, CYTIP, DAAM1, DDIT4, DGKA, DHFR, DTHD1, DUSP1, DUSP2, EFHD2, EIF3E, ELF1, EML4, EOMES, EPSTI1, ERN1, FABP5, FAS, FCGR3A, FCMR, FCRL6, FGF23, FGFBP2, FGR, FOS, FOXP1, FOXP3, FXYD2, FYN, GABARAPL1, GADD45B, GATA3, GBP1, GBP2, GBP5, GINS2, GNLY, GPR183, GPR65, GSTK1, GYG1, GZMA, GZMB, GZMH, GZMK, GZMM, H1-5, H2AC13, H2AZ1, HAVCR2, HERPUD1, HLA-DPA1, HLA-DPB1, HLA-DRA, HLA-DRB1, HLA-DRB5, HMGB2, HOPX, HSP90AB1, HSPA5, ID2, IFITM3, IFNGR1, IGF2R, IKZF2, IL10RA, IL2RB, IL6ST, IL7R, INPP4B, ISG20, ITGB1, JUN, JUNB, KAT7, KLF6, KLRB1, KLRC1, KLRD1, KLRF1, KLRG1, KLRK1, LAIR2, LDHB, LDLRAP1, LEF1, LGALS1, LGALS3, LIMS1, LTB, LYAR, LYST, MAL, MAML2, MAP3K1, MAP3K8, MATK, MCM2, MCM4, MCM7, MCTP2, MKI67, MYO1F, NCOA1, NCR3, NDFIP1, NELL2, NFKBIA, NINJ1, NKG7, NOSIP, NR4A2, NUCB2, NUCLEOLIN, NUSAP1, OGDH, OXNAD1, PAG1, PATL2, PBXIP1, PCLAF, PCNA, PDE3B, PDGFA, PECAM1, PGK1, PGM2L1, PHACTR2, PIK3IP1, PIK3R1, PKMYT1, PLEK, PLP2, PLSCR3, PPP1R15A, PRF1, PRSS23, PTGDR, PTGER2, RAP1GAP2, RBFOX2, RCAN3, REL, RGS10, RHOC, RNASET2, RNF214, RRM2, RUNX3, S100A10, S100A11, S100A4, S1PR4, S1PR5, SAMD3, SAMSN1, SATB1, SCYL3, SELL, SEPTIN6, SERINC5, SESN3, SESTD1, SH2D1A, SH2D2A, SHMT2, SLAMF7, SLC2A3, SLC4A10, SP100, SPOCK2, SPON2, SPTBN1, SQSTM1, SRGN, STAM, STMN1, STT3B, SYTL2, TAGAP, TBX21, TCF7, TESPA1, TGFBR2, TGFBR3, THEMIS, TIGIT, TIMP1, TK1, TMEM123, TNFAIP3, TNFSF13B, TOP2A, TPST2, TPX2, TRABD2A, TRADD, TRAT1, TTC38, TTC39C, TTN, TUBA1B, TXK, TXN, TYMS, TYROBP, UBE2C, UHRF1, USP15, ZBTB38, ZEB2, ZFP36, ZNF683, ZNF688, ZWINT

Column: 41392_2025_2318_MOESM3_ESM.docx-6-gene
Genes (178): ADGRE5, ADGRG1, AGK, AGTRAP, AHR, AKR1C3, ALOX5AP, AMFR, ANXA1, ANXA2, APOO, ARGLU1, ARID5B, ATP8B4, BIRC3, C1orf162, CAPG, CAPN12, CARD16, CAST, CCL4, CCL5, CD160, CD2, CD38, CD3E, CD44, CD52, CD69, CD7, CD81, CEBPD, CFLAR, CLDN11, CLDND1, CLIC3, CMC1, CNN2, COTL1, CRIP1, CX3CR1, CXCR3, CXCR4, CXXC5, DDIT4, DIP2A, DSTN, DUSP1, DUSP2, EIF3G, EOMES, FCER1G, FCGR3A, FCRL6, FGF23, FGFBP2, FLT3LG, FOS, FXYD5, FXYD7, GATA3, GK5, GLIPR2, GNG2, GPR183, GSN, GZMH, GZMK, HLA-DPA1, HLA-DPB1, HLA-DQA1, HLA-DQB1, HLA-DRA, HLA-DRB1, HLA-DRB5, HSH2D, HSPA5, HVCN1, ICAM2, IFITM3, IFNGR1, IGFBP4, IGFBP7, IKZF3, IL18R1, IL18RAP, IL2RB, IL32, IL7R, INPP4B, IQGAP1, IRF1, ITGAX, ITGB1, JAZF1, KIT, KLRB1, KLRC1, KLRC2, KLRC3, KLRG1, LAIR2, LAT2, LDHB, LGALS1, LIME1, LRRFIP1, LST1, LTA4H, LTB, LYAR, LYST, MAP3K8, MATK, MCUB, MDFIC, METRNL, MT-ATP8, MT-ND6, MYH9, MYOM2, NCAM1, NFKB1, PDCD4, PIK3R1, PLEKHO1, PLP2, PPP2R5C, PRKCB, PRSS23, PTMS, RAP1GAP2, RBFOX2, RHOC, RIPOR2, RPL36A, S100A6, SELL, SF1, SF3B1, SH2D1A, SH2D1B, SMAP2, SON, SPOCK2, SPON2, SPTSSB, SSBP2, SSBP4, STK10, STK17A, STK4, SYNE2, SYNGR1, SYPL1, TAPBP, TC2N, TCF7, TESPA1, TGFBR3, TIGIT, TIMP1, TLN1, TMEM123, TNFRSF18, TNFRSF1B, TNFRSF25, TNFRSF4, TNFSF10, TNFSF13B, TTC38, VIM, XCL1, XCL2, ZBTB38, ZEB2, ZMAT4, ZNF688

Column: 41392_2025_2318_MOESM3_ESM.docx-7-gene
Genes (205): ACP5, ADGRE5, ADK, AFF3, AHNAK, AIM2, AMFR, ANXA2, ANXA4, ANXA5, APLP2, AQP3, ARHGAP24, ARHGAP31, ATP1B3, ATP5F1A, AUTS2, BACH2, BHLHE40, C1orf162, CALHM6, CAMK2D, CAPG, CAPN2, CBLB, CCDC191, CCDC50, CCND3, CCR7, CD1C, CD22, CD24, CD27, CD38, CD58, CD69, CD72, CD79B, CD81, CD82, CD83, CD99, CDK14, CDKN1A, CHI3L2, CIB1, CLDN11, CLECL1, CMTM7, COCH, COL19A1, COTL1, CPNE5, CR2, CREM, CRIP1, CXCR4, CYB561A3, CYSTM1, CYTH4, DAAM1, DAPP1, DENND5B, DERL3, DPYD, ETV6, FABP5, FCER2, FCRL1, FCRL2, FCRL3, FCRL5, FCRLA, FGF23, FGR, FKBP11, FNDC3B, GAPDH, GPR183, GRK3, GRN, GSTK1, H1-10, HCK, HDAC9, HMCES, HMOX1, HSP90B1, HSPB1, HVCN1, ICAM1, ID3, IFI30, IFITM2, IL10RA, IL4R, IRAG2, ITGB1, ITGB2, ITM2C, JCHAIN, JUP, KAT7, KDM6B, KLF2, KLF6, KLHL14, LBR, LGALS1, LGALS9, LIME1, LIMS2, LMNA, LRRK2, LY9, LYPLAL1, MAN1A1, MARCKS, MARCKSL1, MBD2, MCTP2, MTHFD2, MYDGF, MYO1E, MZB1, NAPSA, NCF1, NEIL1, NIBAN3, NINJ1, NOTCH2, NR4A2, PARP15, PCBP2, PCDH9, PDE4D, PDIA4, PLAC8, PLD4, PLEK, PLK3, PLPP5, PMEPA1, PPIB, PPP1R14A, PPP1R14B, PPP1R15A, PRDM1, PSAP, RARA, RGS16, RGS2, RHOB, RHOH, S100A10, S100A11, S100A4, S100A6, SAMSN1, SCIMP, SDF2L1, SEC11C, SELL, SEMA7A, SEPTIN6, SEPTIN7, SKIL, SLAMF7, SLC2A3, SLC3A2, SLC7A5, SMC6, SMIM14, SNX29, SOX5, SPIB, SPTBN1, SQSTM1, SRGN, SSR3, SYNE2, TCL1A, TKT, TLE5, TNF, TNFRSF13B, TNFRSF17, TNFRSF1B, TNFSF13B, TRAF4, TSPAN13, TTN, TXNDC11, TXNDC5, UBE2N, VAV3, VOPP1, VPREB3, WARS1, XBP1, YBX3, ZBTB38, ZEB2, ZFP36, ZNF688
